Paper: PMC9122932 (part 5 of 23)
Gene lists read by software from the paper's tables and supplementary files (Rummagene). Names were converted to human gene symbols, whatever the organism studied; row order is not kept.

Column: 41598_2022_12610_MOESM2_ESM.xlsx-Supplementary_Table_S9-Unnamed_205
Caption: of patients in the BKT cohort are shown in Table 1 and Supplementary Table **S1**  Supplementary Tables
Genes (27): RBL2, ID2, RMI2, CLSPN, MMP12, ANAPC11, PCBP4, FLT4, ADRA1D, BAG6, ALMS1, KIF14, GPC3, GPR132, CLDN1, E2F3, BAX, AURKB, FBXO7, ERF, TNFSF9, PSMB5, CEP135, KIF18B, CNOT3, HMGN5, PRMT1

Column: 41598_2022_12610_MOESM2_ESM.xlsx-Supplementary_Table_S9-Unnamed_206
Caption: of patients in the BKT cohort are shown in Table 1 and Supplementary Table **S1**  Supplementary Tables
Genes (29): NOG, CHMP4C, CCND1, CNOT4, EME1, TNFRSF14, TNFRSF21, TCF7L2, CDC25C, CSNK2B, NIPBL, PSMD1, KLHDC3, ICOSLG, ESRRB, TOP6BL, BLM, PSMB6, TUBA1A, PDGFB, E2F4, CEP57, ANAPC4, HSP90AB1, MMP14, MCPH1, CNOT6, ID4, PURA

Column: 41598_2022_12610_MOESM2_ESM.xlsx-Supplementary_Table_S9-Unnamed_207
Caption: of patients in the BKT cohort are shown in Table 1 and Supplementary Table **S1**  Supplementary Tables
Genes (28): HUS1, NPM1, RPTOR, KASH5, GEN1, CCP110, E2F8, PSMB7, PSMD2, OPN1LW, EZH2, TRIP13, FBXL15, TERT, DONSON, PDGFRB, SELENOK, IL34, FOXP2, RMI1, E2F5, RIPK2, POC1A, PDCD4, FN1, CKS1B, SKP1, NRARP

Column: 41598_2022_12610_MOESM2_ESM.xlsx-Supplementary_Table_S9-Unnamed_208
Caption: of patients in the BKT cohort are shown in Table 1 and Supplementary Table **S1**  Supplementary Tables
Genes (26): HPGDS, TGFB2, HMGA2, E2F6, FADD, APP, PSMB8, PGGT1B, ATP2B4, CKAP5, PSMD3, PHF13, SLC26A8, FAP, MUS81, USP29, NOP53, CNOT10, UFL1, ACVRL1, SOX4, RAC2, CNOT8, BRCC3, RDX, SIX5

Column: 41598_2022_12610_MOESM2_ESM.xlsx-Supplementary_Table_S9-Unnamed_209
Caption: of patients in the BKT cohort are shown in Table 1 and Supplementary Table **S1**  Supplementary Tables
Genes (26): PKD1, IK, ODF2, CALR, TAOK2, CYP7B1, RAG2, PSMD4, ADRA1A, HAUS3, BRCA1, USP37, ANXA1, UTP20, WNT3A, SFI1, STOX1, CKS2, ANAPC15, TGFB3, CCN2, E4F1, PSMB9, RPL26, NANOS2, SIRT1

Column: 41598_2022_12610_MOESM2_ESM.xlsx-Supplementary_Table_S9-Unnamed_210
Caption: of patients in the BKT cohort are shown in Table 1 and Supplementary Table **S1**  Supplementary Tables
Genes (27): RNASEH2B, HMMR, ZFPM2, CDC42, TNFSF18, PSMG2, SHCBP1L, PSMD5, ORC1, SFPQ, CCNY, CTNNB1, IL21, CDK1, CLOCK, CNTROB, INHBA, TICAM1, GLI3, ZFP36L1, AHCTF1, PTPN6, BRINP3, PKD2, CAB39L, TGFBR1, ECT2

Column: 41598_2022_12610_MOESM2_ESM.xlsx-Supplementary_Table_S9-Unnamed_211
Caption: of patients in the BKT cohort are shown in Table 1 and Supplementary Table **S1**  Supplementary Tables
Genes (28): ZFP36L2, SIN3A, PSMD6, DNAJA3, ARAP1, PLAGL1, MST1, OVOL1, KIF18A, NKX2-5, ID2, PSMB10, EDN1, OTP, FOXA1, BCL2, MED25, ITGB1, FGFBP1, GML, TGFBR2, BAX, CXCR5, KDM8, HORMAD2, DDIAS, PSMD7, BABAM2

Column: 41598_2022_12610_MOESM2_ESM.xlsx-Supplementary_Table_S9-Unnamed_212
Caption: of patients in the BKT cohort are shown in Table 1 and Supplementary Table **S1**  Supplementary Tables
Genes (27): HNRNPU, PSMD8, MAD2L1BP, MEI1, BORA, FZD9, GNRH1, IFNG, SKA1, CD1D, TGFBR3, CTBP1, HEY2, PAFAH1B1, SSX2IP, KCNA5, CTDSP1, SMC1A, CDC6, ZNF385A, BCL6, MYC, EDN3, PLRG1, PSMC1, DDRGK1, AURKA

Column: 41598_2022_12610_MOESM2_ESM.xlsx-Supplementary_Table_S9-Unnamed_213
Caption: of patients in the BKT cohort are shown in Table 1 and Supplementary Table **S1**  Supplementary Tables
Genes (26): ATAD5, CD3E, IFNW1, RHOU, REEP3, SYF2, CASP2, MRGPRX2, SFN, TGM2, SMARCD3, PHC1, NF1, FOLR2, PSMD9, TTL, PML, TOPAZ1, RPS3, PBX1, MDC1, PSMC2, APC, KIF14, CTBP2, NUF2

Column: 41598_2022_12610_MOESM2_ESM.xlsx-Supplementary_Table_S9-Unnamed_214
Caption: of patients in the BKT cohort are shown in Table 1 and Supplementary Table **S1**  Supplementary Tables
Genes (27): RPS6, KNTC1, WNT4, PSMD10, NFIB, SOX4, SLC25A33, CD4, SEPTIN10, SKA3, PARD3B, BCAT1, GPR15LG, RPS27L, CEP76, GPLD1, BRIP1, PSMC3, HRAS, BUB1, EGF, KANK2, CDC25A, GEN1, THBS1, SUZ12, CTF1

Column: 41598_2022_12610_MOESM2_ESM.xlsx-Supplementary_Table_S9-Unnamed_215
Caption: of patients in the BKT cohort are shown in Table 1 and Supplementary Table **S1**  Supplementary Tables
Genes (27): CLCF1, IFNL1, PRMT2, PSMC4, RB1, BUB1B, GJC2, C10orf90, POU4F1, PCM1, CDK1, TNF, FER, FBXL18, NGFR, EGFR, SH2B1, NANOGP8, SOX15, CDC25B, SATB1, PPP1R9B, MND1, CD6, SGO2, CCN2, IK

Column: 41598_2022_12610_MOESM2_ESM.xlsx-Supplementary_Table_S9-Unnamed_216
Caption: of patients in the BKT cohort are shown in Table 1 and Supplementary Table **S1**  Supplementary Tables
Genes (26): HORMAD1, TNFAIP3, FYRD1, PSMC5, CDC5L, CDC25C, ANG, CTC1, RBBP8, CCL5, DLG5, FGF8, CHMP2B, PCNA, SPAST, CXCL8, SGO1, TFDP1, PRMT1, CLIC1, NKX3-1, RC3H1, PSMD11, EME2, PRAME, ATRX

Column: 41598_2022_12610_MOESM2_ESM.xlsx-Supplementary_Table_S9-Unnamed_217
Caption: of patients in the BKT cohort are shown in Table 1 and Supplementary Table **S1**  Supplementary Tables
Genes (25): RBL1, RBX1, EIF4E, LGALS9B, IL10, TP53, NKX6-1, DYNC1LI1, L3MBTL1, CCL7, CD22, BRCA1, DBF4B, TFDP2, APEX1, RAD54L, IL23R, PSMD12, ANAPC16, CDC6, ROPN1B, FOSL2, INO80, FGF10, PSMC6

Column: 41598_2022_12610_MOESM2_ESM.xlsx-Supplementary_Table_S9-Unnamed_218
Caption: of patients in the BKT cohort are shown in Table 1 and Supplementary Table **S1**  Supplementary Tables
Genes (25): PCBP4, NEK10, MRNIP, TP73, FGFR1, SSTR5, SSBP3, HES1, RBL2, SENP6, CEP290, TP53, EIF4EBP1, PAF1, CCL19, IL12A, CDC20, CD28, SLX4, CNOT12, NME1, PSMD13, CTLA4, DLL1, CLTA

Column: 41598_2022_12610_MOESM2_ESM.xlsx-Supplementary_Table_S9-Unnamed_219
Caption: of patients in the BKT cohort are shown in Table 1 and Supplementary Table **S1**  Supplementary Tables
Genes (25): PSME1, AURKA, BNIPL, MAP10, CEP63, IL12B, SENP2, FHL1, TPM1, SPIRE2, CDC14B, EIF4G1, NME2, ALOX12, GPER1, CLTC, SPICE1, HSF1, ANKRD17, XCL1, PCNT, PSMD1, TPR, CD80, CDC25C

Column: 41598_2022_12610_MOESM2_ESM.xlsx-Supplementary_Table_S9-Unnamed_220
Caption: of patients in the BKT cohort are shown in Table 1 and Supplementary Table **S1**  Supplementary Tables
Genes (25): RAPGEF1, EIF4G2, PHLDA1, GIGYF2, CDC14A, THOC1, DAB2IP, CCND1, FXN, CTNNA1, DACT1, PSMD2, PSME2, CDK5RAP3, TRAF6, MED1, CX3CL1, CD86, ILK, HSPA1A, NODAL, NEDD1, FKBP6, TTK, AURKC

Column: 41598_2022_12610_MOESM2_ESM.xlsx-Supplementary_Table_S9-Unnamed_221
Caption: of patients in the BKT cohort are shown in Table 1 and Supplementary Table **S1**  Supplementary Tables
Genes (24): SPATA22, VIP, PTEN, HSPA1B, SVIL, SLC38A9, AIF1, RNF187, BCL2, SDC4, RGCC, TDRD9, SPDYA, FZR1, CEP164, OR1A2, TNFSF8, LAMTOR3, PHIP, PSMD3, CEP70, INHA, WEE1, NOTCH1

Column: 41598_2022_12610_MOESM2_ESM.xlsx-Supplementary_Table_S9-Unnamed_222
Caption: of patients in the BKT cohort are shown in Table 1 and Supplementary Table **S1**  Supplementary Tables
Genes (22): MAPK8IP1, RDX, INHBA, HSPA2, CEP120, XRCC3, TAOK3, FOXG1, MASTL, PSMD4, PNPT1, PIWIL2, CTNNB1, BTC, VIPR2, CENPV, CALM3, NOTCH2, BRD7, CNOT6L, PSMB11, ZNF335

Column: 41598_2022_12610_MOESM2_ESM.xlsx-Supplementary_Table_S9-Unnamed_223
Caption: of patients in the BKT cohort are shown in Table 1 and Supplementary Table **S1**  Supplementary Tables
Genes (23): PSMD5, VSIR, WHAMM, GATA6, RPA1, ZNF207, ADRA2A, WNT2, CCN3, MTOR, CD274, CRADD, ADAM17, ANAPC5, CYP1A1, PPP1R10, FLCN, INSM1, HSP90AA1, MAPRE1, MAEL, CD38, HMGA2

Column: 41598_2022_12610_MOESM2_ESM.xlsx-Supplementary_Table_S9-Unnamed_224
Caption: of patients in the BKT cohort are shown in Table 1 and Supplementary Table **S1**  Supplementary Tables
Genes (23): RPA2, COPS9, ESCO2, SIRT2, FBXO5, IRF1, TUBGCP6, AZI2, CNOT6, XRCC5, BTG2, CCNK, PSMD7, NRAS, HUS1, CD40, ANAPC7, CDC7, CXCL1, DCUN1D3, FSHB, PPP2R5B, TUBB

Column: 41598_2022_12610_MOESM2_ESM.xlsx-Supplementary_Table_S9-Unnamed_225
Caption: of patients in the BKT cohort are shown in Table 1 and Supplementary Table **S1**  Supplementary Tables
Genes (23): SF1, FOXC1, GSTP1, TERT, EP300, ZNF655, KAT2A, SFTPD, SEPTIN12, PSMD8, LCMT1, HYAL1, CEP78, KAT2B, CTSH, ABL1, PIDD1, IRF6, TAOK1, RPA3, CD40LG, MCMDC2, CCNB3

Column: 41598_2022_12610_MOESM2_ESM.xlsx-Supplementary_Table_S9-Unnamed_226
Caption: of patients in the BKT cohort are shown in Table 1 and Supplementary Table **S1**  Supplementary Tables
Genes (23): SMPD3, PSMD9, CNOT7, ERCC2, OPN1MW, PLA2G2F, CCNA1, BRINP3, ABRAXAS1, TFDP1, RPL26, HEXIM2, TPX2, USP17L2, SHOC1, DDX39B, PTPN3, STXBP4, TRIAP1, CDK5R1, CD70, CTSZ, BRCC3

Column: 41598_2022_12610_MOESM2_ESM.xlsx-Supplementary_Table_S9-Unnamed_227
Caption: of patients in the BKT cohort are shown in Table 1 and Supplementary Table **S1**  Supplementary Tables
Genes (24): CNTD1, CDC73, TFDP2, USP51, CD74, ATP5F1A, BRINP2, RSPH1, KIF25, CDC123, DYRK3, RICTOR, RPS6, PSMD10, CHORDC1, CERS2, GTSE1, CX3CR1, AKIRIN1, CNOT11, EREG, SHH, ID2, NINL

Column: 41598_2022_12610_MOESM2_ESM.xlsx-Supplementary_Table_S9-Unnamed_228
Caption: of patients in the BKT cohort are shown in Table 1 and Supplementary Table **S1**  Supplementary Tables
Genes (24): GJC2, DTL, KLB, RPS6KB1, REG3A, BAX, PLK3, E2F8, MARCHF7, CCNE1, EPGN, TGFA, NR4A3, CYP27B1, CCNB1, IPO5, AKT1, BRSK1, PRKACA, CD81, CEP131, SND1, DCDC1, H2AC8

Column: 41598_2022_12610_MOESM2_ESM.xlsx-Supplementary_Table_S9-Unnamed_229
Caption: of patients in the BKT cohort are shown in Table 1 and Supplementary Table **S1**  Supplementary Tables
Genes (23): MISP, ERCC3, MTBP, PDGFD, PLA2G2E, PHOX2B, ANAPC11, CEP152, RASAL3, SMC3, BAMBI, MCIDAS, PAX2, DAB2IP, TP53, CUL1, CTDSP1, RRM2, SLF2, DEUP1, PSMD11, FBXO31, GPR15LG

Column: 41598_2022_12610_MOESM2_ESM.xlsx-Supplementary_Table_S9-Unnamed_230
Caption: of patients in the BKT cohort are shown in Table 1 and Supplementary Table **S1**  Supplementary Tables
Genes (23): CYBA, DACH1, RHOB, OFD1, TP73, CCNE2, MEGF10, BMP4, RAD9A, ERCC6, PRKD2, GADD45GIP1, UIMC1, PSMD12, PLK5, JADE1, CNOT1, IGF1, CCL2, PAX6, KCNH5, TAX1BP3, PRKCA

Column: 41598_2022_12610_MOESM2_ESM.xlsx-Supplementary_Table_S9-Unnamed_231
Caption: of patients in the BKT cohort are shown in Table 1 and Supplementary Table **S1**  Supplementary Tables
Genes (23): PCID2, TPR, EXO1, CNOT9, HLA-G, INCA1, CCSAP, CDK5RAP3, PPM1D, VPS4A, IGF2, PSMD13, SIDT2, CYP1B1, ASPM, PKD1, RAD17, RIPK1, LGALS9C, MYO16, BID, DAPK3, AKT2

Column: 41598_2022_12610_MOESM2_ESM.xlsx-Supplementary_Table_S9-Unnamed_232
Caption: of patients in the BKT cohort are shown in Table 1 and Supplementary Table **S1**  Supplementary Tables
Genes (23): DAZL, CFLAR, CHMP2A, ARL8A, SKP2, ERN1, SLC11A1, IFT52, WWTR1, PKD2, PSME1, OPN1MW2, TDRD12, HMGA1, FMC1, RAD21, STRADA, PDS5B, HMGA2, GEN1, MASTL, PRKCE, NUPR2

Column: 41598_2022_12610_MOESM2_ESM.xlsx-Supplementary_Table_S9-Unnamed_233
Caption: of patients in the BKT cohort are shown in Table 1 and Supplementary Table **S1**  Supplementary Tables
Genes (23): TSLIG3A, HMOX1, PLAGL1, BRINP1, UHMK1, RB1, A4GNT, FOXM1, PSME2, APP, CDT1, GLI1, SOS1, CPAP, MECOM, UBE2B, FASTKD4, ZW10, DDRGK1, LAMTOR4, CCN4, ZFYVE19, NKX2-3

Column: 41598_2022_12610_MOESM2_ESM.xlsx-Supplementary_Table_S9-Unnamed_234
Caption: of patients in the BKT cohort are shown in Table 1 and Supplementary Table **S1**  Supplementary Tables
Genes (23): EVI2B, RBL1, GFI1B, ZNF580, IK, SOX4, PLK1, LIF, PTEN, BUB3, APLN, BIN1, HNF4A, SYF2, AJUBA, CYP27B1, PKN2, UBE2E2, CNOT8, SOX11, IQGAP3, SASS6, WAPL

Column: 41598_2022_12610_MOESM2_ESM.xlsx-Supplementary_Table_S9-Unnamed_235
Caption: of patients in the BKT cohort are shown in Table 1 and Supplementary Table **S1**  Supplementary Tables
Genes (21): PTTG1, RPL23, GML, CHMP4B, APC, PLRG1, CCNB1, SDE2, EZH2, KMT2E, SPN, TRIM35, CASP2, IL1A, AURKA, PPP1R16B, EGFL7, WNT5A, RBL2, CCNB3, DACH1

Column: 41598_2022_12610_MOESM2_ESM.xlsx-Supplementary_Table_S9-Unnamed_236
Caption: of patients in the BKT cohort are shown in Table 1 and Supplementary Table **S1**  Supplementary Tables
Genes (20): MAD1L1, CDC14B, MITD1, WNT16, NOG, PIWIL1, CCND1, IL1B, TP53INP1, GNAI1, CHTOP, PML, DCTN1, SPTA1, ADAM17, FAP, WNT10B, HPN, CUL9, RCC2

Column: 41598_2022_12610_MOESM2_ESM.xlsx-Supplementary_Table_S9-Unnamed_237
Caption: of patients in the BKT cohort are shown in Table 1 and Supplementary Table **S1**  Supplementary Tables
Genes (21): STAT5B, DIS3L2, NSFL1C, USP44, KIF20B, HFM1, LDLRAP1, BCL2, CD55, TRIP13, STOX1, HRAS, IL10, TAF1, XRCC3, ANLN, CLASP2, SSNA1, SIRT6, SFN, KLF4

Column: 41598_2022_12610_MOESM2_ESM.xlsx-Supplementary_Table_S9-Unnamed_238
Caption: of patients in the BKT cohort are shown in Table 1 and Supplementary Table **S1**  Supplementary Tables
Genes (22): ABRAXAS1, CNOT6, DDB1, HRG, DYNLL1, DBH, GPR3, BST1, POGZ, BCL2L1, INCENP, TAF10, CCNY, PDGFB, ZNF16, M1AP, SYCE1, GAS6, CDK1, MYOCD, MEPCE, INO80

Column: 41598_2022_12610_MOESM2_ESM.xlsx-Supplementary_Table_S9-Unnamed_239
Caption: of patients in the BKT cohort are shown in Table 1 and Supplementary Table **S1**  Supplementary Tables
Genes (21): PAF1, ADIPOQ, ZBTB17, BST2, BRSK1, RAB11A, TAOK1, HES1, MARF1, DDIAS, C18orf54, TRIM71, GADD45A, GPER1, PROX1, RFPL1, PDPK1, GATA1, MAGI2, INS, PHF8

Column: 41598_2022_12610_MOESM2_ESM.xlsx-Supplementary_Table_S9-Unnamed_240
Caption: of patients in the BKT cohort are shown in Table 1 and Supplementary Table **S1**  Supplementary Tables
Genes (21): HSF1, BAX, INSR, BCL6, ESPL1, GHRL, NSMCE2, SMC5, PAXBP1, HEPACAM, NAE1, TPRA1, LGMN, CUL1, DDIT3, HAUS6, GATA2, RNF112, EID2, CDC25C, SYK

Column: 41598_2022_12610_MOESM2_ESM.xlsx-Supplementary_Table_S9-Unnamed_241
Caption: of patients in the BKT cohort are shown in Table 1 and Supplementary Table **S1**  Supplementary Tables
Genes (21): TERT, C6orf89, NDE1, RAD1, ADAMTS1, ACE, FBXO43, KLHL22, GATA6, RINT1, BTG2, DNAJB2, ANKLE2, SERPINF1, CCNA2, KCNA5, NUDT16, UTP14C, DDX3X, PRDM9, TAC1

Column: 41598_2022_12610_MOESM2_ESM.xlsx-Supplementary_Table_S9-Unnamed_242
Caption: of patients in the BKT cohort are shown in Table 1 and Supplementary Table **S1**  Supplementary Tables
Genes (21): USP17L2, BTK, HDAC4, DDX11, H1-8, PCBP4, GIT1, CTDSP1, WASHC5, PAGR1, SIX4, CCNB1, IFNLR1, MIIP, FEN1, FBXO5, HSPA1A, ZFYVE19, TFDP1, SEPTIN6, SPDL1

Column: 41598_2022_12610_MOESM2_ESM.xlsx-Supplementary_Table_S9-Unnamed_243
Caption: of patients in the BKT cohort are shown in Table 1 and Supplementary Table **S1**  Supplementary Tables
Genes (22): PHOX2B, MAP3K8, KIF11, CDK1, TFDP2, FGF20, FGF8, PGF, MAD2L1, RAD17, DCT, RPA2, CNOT12, FLNA, HSPA1B, ZBTB49, PSMD10, HAUS4, OR2A4, PRDX2, CDC20, RGCC

Column: 41598_2022_12610_MOESM2_ESM.xlsx-Supplementary_Table_S9-Unnamed_244
Caption: of patients in the BKT cohort are shown in Table 1 and Supplementary Table **S1**  Supplementary Tables
Genes (21): MAX, PINX1, RAD21, TFRC, PGR, TTLL12, C1QL4, AKR1C2, FGF10, FGF21, BTRC, MFN2, CDC73, KIF25, ZFP42, CDC14C, CDC14B, TP53, NCAPD2, RPL24, SETD2

Column: 41598_2022_12610_MOESM2_ESM.xlsx-Supplementary_Table_S9-Unnamed_245
Caption: of patients in the BKT cohort are shown in Table 1 and Supplementary Table **S1**  Supplementary Tables
Genes (20): TYMS, ENPP7, ABRAXAS2, BABAM1, RIPK1, TGFBR2, DHX9, SERPINB5, E2F8, GCNT2, CDC25A, RPL26, MCM2, MAPK15, LRP5, CCNH, RAD51, DHCR24, LIN54, USP47

Column: 41598_2022_12610_MOESM2_ESM.xlsx-Supplementary_Table_S9-Unnamed_246
Caption: of patients in the BKT cohort are shown in Table 1 and Supplementary Table **S1**  Supplementary Tables
Genes (19): BRD7, DHFR, CLEC4G, TLR4, ZBTB49, CEP192, UBE2E2, CRADD, MCM3, FGFR1, LPIN1, CDC25B, RPS6, CSPP1, BRSK2, PIK3CB, GDF2, RB1, JMY

Column: 41598_2022_12610_MOESM2_ESM.xlsx-Supplementary_Table_S9-Unnamed_247
Caption: of patients in the BKT cohort are shown in Table 1 and Supplementary Table **S1**  Supplementary Tables
Genes (19): ATAD5, TNFAIP3, GSDME, PLCG1, WEE1, SEPTIN1, FGFR2, HAUS2, CCL2, FBXL7, MCM4, TICRR, ID2, CDC25C, GREM1, LSM11, RACGAP1, RBBP4, NAE1

Column: 41598_2022_12610_MOESM2_ESM.xlsx-Supplementary_Table_S9-Unnamed_248
Caption: of patients in the BKT cohort are shown in Table 1 and Supplementary Table **S1**  Supplementary Tables
Genes (19): GDF9, DBF4B, MCM5, CLSPN, TNFRSF1B, PLXNB3, TMOD3, REC8, BTG2, ARX, DLG1, RFWD3, FHL1, CCNB1, RBBP7, POC5, PSME4, PKMYT1, IDH2

Column: 41598_2022_12610_MOESM2_ESM.xlsx-Supplementary_Table_S9-Unnamed_249
Caption: of patients in the BKT cohort are shown in Table 1 and Supplementary Table **S1**  Supplementary Tables
Genes (18): TICRR, RRS1, ATP7A, ANAPC2, IFIT3, TAS1R2, TP53, HUS1B, MCM6, LATS1, ZNF655, GDNF, DHCR7, PPP2R1A, RBBP8, DMRT1, ATF5, BLM

Column: 41598_2022_12610_MOESM2_ESM.xlsx-Supplementary_Table_S9-Unnamed_250
Caption: of patients in the BKT cohort are shown in Table 1 and Supplementary Table **S1**  Supplementary Tables
Genes (19): MCM7, RBL1, CCNB2, IFNG, MPLKIP, DHCR24, CNOT7, HMGA2, CNOT9, B4GALT1, SETMAR, VASH1, DNA2, TRAF6, PAGR1, PLCB1, ERRFI1, FBXW7, CNOT6

Column: 41598_2022_12610_MOESM2_ESM.xlsx-Supplementary_Table_S9-Unnamed_251
Caption: of patients in the BKT cohort are shown in Table 1 and Supplementary Table **S1**  Supplementary Tables
Genes (18): ZNF830, ASZ1, YTHDC2, GPSM2, MTA3, CEP164, GHRH, PIDD1, DYNC1H1, DLL4, RBL2, PDS5A, TNFSF4, SACK1D, DHPS, CDC73, MDM2, APOD

Column: 41598_2022_12610_MOESM2_ESM.xlsx-Supplementary_Table_S9-Unnamed_252
Caption: of patients in the BKT cohort are shown in Table 1 and Supplementary Table **S1**  Supplementary Tables
Genes (19): CDT1, AURKB, DYNC1I2, FOXG1, SLFN11, KLHL18, RPTOR, UBXN2B, HAUS7, APOE, CCR2, E2F8, CCND1, PPARD, MDM4, DCLRE1B, GPR132, DLG1, GHRHR

Column: 41598_2022_12610_MOESM2_ESM.xlsx-Supplementary_Table_S9-Unnamed_253
Caption: of patients in the BKT cohort are shown in Table 1 and Supplementary Table **S1**  Supplementary Tables
Genes (19): NACC2, GHSR, IGFBP3, CHMP4C, CNOT11, PPARG, NABP1, MAPRE1, PTK6, DNM2, BCL2, DLG3, FBXW11, TNFRSF4, ANAPC4, MECP2, FBXO31, MED25, ZW10

Column: 41598_2022_12610_MOESM2_ESM.xlsx-Supplementary_Table_S9-Unnamed_254
Caption: of patients in the BKT cohort are shown in Table 1 and Supplementary Table **S1**  Supplementary Tables
Genes (19): SKP1, DRD2, TAF1L, CDC7, NCAPD3, JADE1, RFPL1, MEN1, MED1, MAPRE3, DONSON, GJA1, TYROBP, DLX5, PRKACA, IGFBP5, PTPN11, HAUS8, BUB3

Column: 41598_2022_12610_MOESM2_ESM.xlsx-Supplementary_Table_S9-Unnamed_255
Caption: of patients in the BKT cohort are shown in Table 1 and Supplementary Table **S1**  Supplementary Tables
Genes (19): PKIA, BAX, INTS3, IGFBP6, SIRT2, CUL5, SCGB1A1, RING1, AURKB, NOP53, FOXO4, ODAM, CDC45, TAOK2, NOX1, DLX6, ATF2, DRD3, USP22

Column: 41598_2022_12610_MOESM2_ESM.xlsx-Supplementary_Table_S9-Unnamed_256
Caption: of patients in the BKT cohort are shown in Table 1 and Supplementary Table **S1**  Supplementary Tables
Genes (19): VCAM1, CREBL2, TTC28, FOXP1, CAMK2A, MNAT1, TRIM32, ANXA1, CHMP4C, WIZ, CEP72, IGFBP7, IFT57, BMP4, BCL6, AGER, ARID3A, CASP2, PSMF1

Column: 41598_2022_12610_MOESM2_ESM.xlsx-Supplementary_Table_S9-Unnamed_257
Caption: of patients in the BKT cohort are shown in Table 1 and Supplementary Table **S1**  Supplementary Tables
Genes (19): BMP7, FOXC1, SACK1D, AGGF1, MOS, DISC1, VPS4B, NEK7, PIK3R4, RHNO1, DUSP1, ZAP70, RNF2, RAD21, APOH, DNMT1, KLF4, CDK5RAP2, CLASP1

Column: 41598_2022_12610_MOESM2_ESM.xlsx-Supplementary_Table_S9-Unnamed_258
Caption: of patients in the BKT cohort are shown in Table 1 and Supplementary Table **S1**  Supplementary Tables
Genes (19): MRE11, E2F1, TRIP13, APP, THAP1, DPP4, RINT1, RAD23A, CDT1, STK33, TPX2, HAUS5, MACROH2A1, CTCFL, SLF1, PRKAR2B, HLA-G, C5AR2, ZP3

Column: 41598_2022_12610_MOESM2_ESM.xlsx-Supplementary_Table_S9-Unnamed_259
Caption: of patients in the BKT cohort are shown in Table 1 and Supplementary Table **S1**  Supplementary Tables
Genes (18): BMP10, DYRK3, DPT, TMEM14B, CRY1, OBSL1, CNOT8, HMMR, RAD51C, CEP41, E2F4, SOX4, PAXIP1, FBXW7, MIIP, RBPJ, RIOK2, LST1

Column: 41598_2022_12610_MOESM2_ESM.xlsx-Supplementary_Table_S9-Unnamed_260
Caption: of patients in the BKT cohort are shown in Table 1 and Supplementary Table **S1**  Supplementary Tables
Genes (18): CDC7, RPA2, APAF1, VTCN1, BABAM2, NINL, GLI1, RAD51B, E2F6, PCID2, BRCA1, MAU2, IHH, RAB11FIP4, SYNJ2BP, TAOK2, DRD2, MAPK14

Column: 41598_2022_12610_MOESM2_ESM.xlsx-Supplementary_Table_S9-Unnamed_261
Caption: of patients in the BKT cohort are shown in Table 1 and Supplementary Table **S1**  Supplementary Tables
Genes (19): CUL4B, HNRNPU, PSMF1, CEP131, CPAP, ATAD5, ZFP36L1, RANBP1, DRD3, CEP135, MUC1, GLI2, CDC45, RPL26, LGR4, E4F1, IL1A, NCAPH, CACUL1

Column: 41598_2022_12610_MOESM2_ESM.xlsx-Supplementary_Table_S9-Unnamed_262
Caption: of patients in the BKT cohort are shown in Table 1 and Supplementary Table **S1**  Supplementary Tables
Genes (20): APC, IL1B, ECT2, GLI3, MACROH2A1, MAD2L1, FERMT1, RRM2, ZFP36L2, JAG1, PSMA8, KMT2E, CEP152, CUL4A, GFI1B, CTDNEP1, PDCD1LG2, CEP57, MYC, RARA

Column: 41598_2022_12610_MOESM2_ESM.xlsx-Supplementary_Table_S9-Unnamed_263
Caption: of patients in the BKT cohort are shown in Table 1 and Supplementary Table **S1**  Supplementary Tables
Genes (20): CCP110, CASP2, SMAD3, PPP1R12A, PRMT2, PRKDC, CCL2, FOXE3, CUL3, AURKA, RB1, GLUL, IL2, SIRT1, AGT, BABAM2, LIMS2, PIWIL4, EDN1, CD276

Column: 41598_2022_12610_MOESM2_ESM.xlsx-Supplementary_Table_S9-Unnamed_264
Caption: of patients in the BKT cohort are shown in Table 1 and Supplementary Table **S1**  Supplementary Tables
Genes (19): CNOT1, NDFIP1, PPP1R12B, CLSPN, RBL2, E2F7, USP26, MAX, CKAP5, BRD4, CDK1, IL2RA, HBEGF, EDN3, LSM10, PRMT1, GNAI2, IFT122, RCC2

Column: 41598_2022_12610_MOESM2_ESM.xlsx-Supplementary_Table_S9-Unnamed_265
Caption: of patients in the BKT cohort are shown in Table 1 and Supplementary Table **S1**  Supplementary Tables
Genes (20): PHC1, CUL4B, PSMD6, BLM, TEX14, DOCK8, NASP, SFI1, PRKCA, ZFYVE26, MYO16, PKP4, GNAI3, DUSP1, CCND1, APEX1, IL6, MDM2, RAD9B, BTG1

Column: 41598_2022_12610_MOESM2_ESM.xlsx-Supplementary_Table_S9-Unnamed_266
Caption: of patients in the BKT cohort are shown in Table 1 and Supplementary Table **S1**  Supplementary Tables
Genes (20): CNOT12, ANG, BUB1, SUSD2, CASP3, SCRIB, SEPTIN7, CSNK1A1, AGO4, IL26, CDK1, FOXM1, CUL4A, MDM4, HSPA1A, OPN1LW, NBN, CXCL8, SETMAR, AGTR1

Column: 41598_2022_12610_MOESM2_ESM.xlsx-Supplementary_Table_S9-Unnamed_267
Caption: of patients in the BKT cohort are shown in Table 1 and Supplementary Table **S1**  Supplementary Tables
Genes (19): ORC6, EAF2, ATM, MEPCE, BMI1, MEN1, WAPL, HSPA1B, MAD1L1, MELK, CEP295, CSNK1D, IL10, RDX, MCM8, DVL2, CDC6, EGF, BUB1B

Column: 41598_2022_12610_MOESM2_ESM.xlsx-Supplementary_Table_S9-Unnamed_268
Caption: of patients in the BKT cohort are shown in Table 1 and Supplementary Table **S1**  Supplementary Tables
Genes (20): TRIM35, CUL3, NCK2, RPL26, AGTR2, PRKD1, CDC14B, PSMD6, MIF, CSNK1E, PSMA1, IL12A, TFDP1, CDC20, SKP1, NEK2, CCDC88B, EGFR, ORC3, HSPA2

Column: 41598_2022_12610_MOESM2_ESM.xlsx-Supplementary_Table_S9-Unnamed_269
Caption: of patients in the BKT cohort are shown in Table 1 and Supplementary Table **S1**  Supplementary Tables
Genes (20): CARD11, CDC14A, CDK19, CDC6, BMP4, NEUROG1, EME2, NUP62, IL12B, TERB2, CDC25C, TFDP2, PRKDC, RPS6KB1, HSP90AA1, CUL2, MLF1, E2F1, TSLIG3B, PSMA2

Column: 41598_2022_12610_MOESM2_ESM.xlsx-Supplementary_Table_S9-Unnamed_270
Caption: of patients in the BKT cohort are shown in Table 1 and Supplementary Table **S1**  Supplementary Tables
Genes (20): DYNAP, RBX1, CUL9, BMP7, CNOT2, FOXO4, IL15, POLA2, KIF14, PSMA3, CSNK2A1, EIF4E, HSP90AB1, APLNR, RPS15A, MAPK1, CUL1, CDK10, HAVCR2, TGFB1

Column: 41598_2022_12610_MOESM2_ESM.xlsx-Supplementary_Table_S9-Unnamed_271
Caption: of patients in the BKT cohort are shown in Table 1 and Supplementary Table **S1**  Supplementary Tables
Genes (19): CNOT3, SMC5, SULF2, BECN1, KLF11, TIMP2, CSNK2A2, EMC10, TNFRSF9, MOS, EIF4EBP1, SMOC2, HUS1, E2F3, SOX4, TNFSF11, PSMA4, CDC25A, KIF4A

Column: 41598_2022_12610_MOESM2_ESM.xlsx-Supplementary_Table_S9-Unnamed_272
Caption: of patients in the BKT cohort are shown in Table 1 and Supplementary Table **S1**  Supplementary Tables
Genes (19): BRCA1, CNOT4, TNF, TOM1L2, MYDGF, PSMA5, MRE11, HYAL1, CRADD, SPDYA, DLL1, PDE5A, LSM10, TTLL12, CDC25B, SETMAR, EIF4G1, ILK, E2F4

Column: 41598_2022_12610_MOESM2_ESM.xlsx-Supplementary_Table_S9-Unnamed_273
Caption: of patients in the BKT cohort are shown in Table 1 and Supplementary Table **S1**  Supplementary Tables
Genes (20): MAP2K1, MAD2L1, IDO1, RAB11A, GPER1, IRS2, SFPQ, ZFP36L1, GPR183, NANOS2, EIF2AK4, EIF4G2, CNOT12, PSMA6, CDC25C, KIF18B, FBXL7, CNOT6L, TOP2A, NPAT

Column: 41598_2022_12610_MOESM2_ESM.xlsx-Supplementary_Table_S9-Unnamed_274
Caption: of patients in the BKT cohort are shown in Table 1 and Supplementary Table **S1**  Supplementary Tables
Genes (19): TNFSF14, GRK5, CDC26, TOP2B, NPM1, PSME4, MAP2K2, CXCR5, SMAD3, CDK5R1, ZFP36L2, RBX1, PSMA7, ING1, ECM1, ID2, EME1, PIAS1, AIF1

Column: 41598_2022_12610_MOESM2_ESM.xlsx-Supplementary_Table_S9-Unnamed_275
Caption: of patients in the BKT cohort are shown in Table 1 and Supplementary Table **S1**  Supplementary Tables
Genes (19): FLT3LG, YTHDC2, ING2, KCTD11, GRN, MAP2K5, CCNB1, TP53, PSMB1, PIM3, IHO1, CDK10, S1PR1, EML1, MSH2, AURKA, TNFSF9, ABL1, ATP2B4

Column: 41598_2022_12610_MOESM2_ESM.xlsx-Supplementary_Table_S9-Unnamed_276
Caption: of patients in the BKT cohort are shown in Table 1 and Supplementary Table **S1**  Supplementary Tables
Genes (18): MDM2, PRKX, SPC24, TCIM, KLHDC8B, S1PR3, MCTS1, TNFRSF14, MUC1, EPGN, PHOX2B, RIPK1, ODF2, TPR, SLC6A4, DCDC1, INHBA, PLCB1

Column: 41598_2022_12610_MOESM2_ESM.xlsx-Supplementary_Table_S9-Unnamed_277
Caption: of patients in the BKT cohort are shown in Table 1 and Supplementary Table **S1**  Supplementary Tables
Genes (19): RIPK2, CCND2, PRL, MDM4, PSMB2, IGF1, KASH5, CRADD, BUB1, TRIM37, TTK, BOP1, HIPK2, CNEP1R1, EMD, ORC1, EDN1, DDRGK1, INPP5D

Column: 41598_2022_12610_MOESM2_ESM.xlsx-Supplementary_Table_S9-Unnamed_278
Caption: of patients in the BKT cohort are shown in Table 1 and Supplementary Table **S1**  Supplementary Tables
Genes (19): SNX33, INPPL1, PHF13, PSMB3, PYCARD, CENPV, PROX1, MECP2, ORC2, SMARCD3, FADD, EDN2, MGA, MYC, IGF2, ZPR1, BUB1B, WEE1, CCND3

Column: 41598_2022_12610_MOESM2_ESM.xlsx-Supplementary_Table_S9-Unnamed_279
Caption: of patients in the BKT cohort are shown in Table 1 and Supplementary Table **S1**  Supplementary Tables
Genes (19): FLCN, PSMB4, CCND3, ZFHX3, HTRA1, SOX4, KLHL18, CTBP1, SUN2, CCNE1, WNT9A, CCNA2, GEN1, INSM1, EDN3, ORC4, MEIS2, TERF1, CD274

Column: 41598_2022_12610_MOESM2_ESM.xlsx-Supplementary_Table_S9-Unnamed_280
Caption: of patients in the BKT cohort are shown in Table 1 and Supplementary Table **S1**  Supplementary Tables
Genes (19): APP, XPC, PSMB5, ORC5, SOX15, MKI67, SLC25A5, PSEN1, USP22, CCN2, FBXO7, CCNA1, CNOT9, EDNRB, WNT3A, PDX1, CENPX, TERF2, MYOG

Column: 41598_2022_12610_MOESM2_ESM.xlsx-Supplementary_Table_S9-Unnamed_281
Caption: of patients in the BKT cohort are shown in Table 1 and Supplementary Table **S1**  Supplementary Tables
Genes (19): AGO3, NUBP1, TFAP4, XRCC3, PYHIN1, ENSA, TTC28, IK, NIPBL, PSMB6, IRF1, TNFSF18, CCNB1, CNOT7, B2M, ASCL1, AURKB, SPAST, OVOL1

Column: 41598_2022_12610_MOESM2_ESM.xlsx-Supplementary_Table_S9-Unnamed_282
Caption: of patients in the BKT cohort are shown in Table 1 and Supplementary Table **S1**  Supplementary Tables
Genes (19): NBN, PAFAH1B1, PSMB7, IRF6, CTNNB1, HILPDA, SRC, RTN4, ZNF207, CNOT8, CLASP1, FOXO4, TFDP1, EFNB1, TUBB, IL1A, POC1A, IL33, CCND2

Column: 41598_2022_12610_MOESM2_ESM.xlsx-Supplementary_Table_S9-Unnamed_283
Caption: of patients in the BKT cohort are shown in Table 1 and Supplementary Table **S1**  Supplementary Tables
Genes (19): BTG2, DNAJA3, HAUS5, IL1B, TFDP2, BRCA1, PSMB8, AR, SLURP1, CCND3, RPL23, ATM, PBX1, CNOT10, EFNB2, EP300, SIK1, MRE11, SERTAD1

Column: 41598_2022_12610_MOESM2_ESM.xlsx-Supplementary_Table_S9-Unnamed_284
Caption: of patients in the BKT cohort are shown in Table 1 and Supplementary Table **S1**  Supplementary Tables
Genes (19): BAD, ZNF655, NEK2, CD1D, ANXA1, KIF3B, OBSL1, HORMAD2, EGF, GMNN, CCNE1, ANAPC15, PSMB9, INCENP, ISL1, TP53, SRPK2, ASNS, EPS8

Column: 41598_2022_12610_MOESM2_ESM.xlsx-Supplementary_Table_S9-Unnamed_285
Caption: of patients in the BKT cohort are shown in Table 1 and Supplementary Table **S1**  Supplementary Tables
Genes (18): ERCC1, NEUROD1, MEI1, TRIM21, TPR, PTCH1, NSL1, INS, ACVR1, ANXA2, EGFR, CD28, ITGA1, NABP2, PPP1R13B, CD3E, RPS27L, PSMG2
